Paper: PMC12352952
Gene lists read by software from the paper's tables and supplementary files (Rummagene). Names were converted to human gene symbols, whatever the organism studied; row order is not kept.

Column: ijtldopen25-0189_supplementarydata1.pdf-0-A_33_P3229527
Genes (19): ACTR3, ADCY7, ADSS2, AKT2, ANAPC4, AOC2, AP5S1, APOBEC3G, ARPC3, ATP2B4, AUH, B2M, BACH1, BCL2L11, BLOC1S5, BRAF, BRD3, BRD7, BTBD1

Column: ijtldopen25-0189_supplementarydata1.pdf-0-BTNL8
Genes (32): C1orf52, C6orf120, C8G, CA5B, CBX3, CCAR1, CCDC124, CCDC157, CENPE, CMPK1, CNST, CYCS, DDX6, DHX36, DUX4, EFHC2, ERMN, ETNK1, EVA1C, FUZ, FZD4, GAPVD1, GATC, GNG13, GOLT1B, GSAP, HELQ, HMGB2, HNRNPA2B1, ILRUN, RETREG2, TASOR2

Column: ijtldopen25-0189_supplementarydata1.pdf-0-HNRNPH3
Genes (23): BPNT2, HNRNPH3, HNRNPR, HSD17B12, IAPP, IDS, IFIT2, IGSF9, IP6K2, IRF8, JUND, KATNA1, KDM4C, KHDRBS1, KRAS, KRTAP3-2, LDHA, LRRTM1, LSM14A, LTV1, LY6G5B, LY6G6D, RESF1

Column: ijtldopen25-0189_supplementarydata1.pdf-0-MAP7
Genes (30): MECP2, MICU2, MORF4L1, MRPL18, MSANTD4, MTO1, MTRF1, NADK2, NCK1, NDFIP1, NDNF, NEMF, NYNRIN, OTUD5, PAFAH1B2, PCNP, PDE4DIP, PHF8, PI4K2B, PIKFYVE, PLEKHF2, PNPT1, PPP2R3C, PRDM2, PRNP, PSMA1, RAD50, RB1, RDH10, RETNLB

Column: ijtldopen25-0189_supplementarydata1.pdf-0-RFK
Genes (36): RHOB, RNASET2, RNF138, RNF19A, SBNO1, SCRN3, SELENOF, SERINC1, SNX19, SNX2, SPEM1, SPG11, SRSF2, SSX3, TBC1D22A, TDG, TET1, TEX13B, TLE3, TNXB, TP53TG3, TRIM37, TTYH1, TXLNG, UBLCP1, UNKL, USO1, UTP3, VAMP7, VEGFA, VPS54, VWA2, WDR76, YTHDF2, ZNF714, ZNF768
